Paper: PMC8579188
Gene lists read by software from the paper's tables and supplementary files (Rummagene). Names were converted to human gene symbols, whatever the organism studied; row order is not kept.

Column: 11481_2021_Article_10012.nxml--Upstream_regulator
Caption: host response genes modulated in BMVEC following SARS-CoV-2 S protein attachment (Kaneko et al. 202**1**)  List of top 10 upstream regulators identified by the “Core Analysis” of the 79 overlapping molecules between COVID-19 and APP; the regulators are listed in the order of most significant p-value of overlapTNFIFNGSTAT1IL1βIL6STAT3IL4TLR3IRF1Interferon alpha
Genes (8): IFNG, STAT3, IL6, IL4, IRF1, TNF, TLR3, STAT1

Column: 11481_2021_10012_MOESM1_ESM.docx-0-Symbol
Caption: It is well-established that COVID-**1**  Supplementary file1 (DOCX 44 kb)
Genes (12): ITGAL, CXCL8, CCL8, IL9, EBI3, APOBEC3G, C3, OSM, TNFRSF17, CD163, IL15, CCL24

Column: 11481_2021_10012_MOESM1_ESM.docx-1-Symbol
Caption: It is well-established that COVID-**1**  Supplementary file1 (DOCX 44 kb)
Genes (68): IGFBP7, CCR8, CCL3, FYN, TRAM1, NFATC4, IL18RAP, PDHB, NFATC2, TAB1, VSIR, MAP2K7, NDUFS8, TAB2, RPS6KA3, ATP6V1B2, VRK3, IL17B, NRAS, CUL1, AP1S2, MAPK9, APEX1, JAK2, PYCARD, NFATC3, PIK3CD, MKNK1, MARCKS, STAT3, EVL, IRAK1, NFAT5, PPIA, SP1, LTA4H, LAMP1, SMAD4, CDK4, CCL26, OS9, AHR, CTSA, AKT3, ITPR3, RIPK1, CCL17, CD8A, CYSTM1, CBFB, MAVS, DDOST, XBP1, ELANE, PSAP, UBA52, SELL, CCNC, GAB2, CCL21, CREBBP, FCGRT, AP1G1, PTPN4, TGFB1, DDAH2, RIPK3, IKBKB

Column: 11481_2021_10012_MOESM1_ESM.docx-2-Symbol
Caption: It is well-established that COVID-**1**  Supplementary file1 (DOCX 44 kb)
Genes (133): BIN1, PRKCA, CXCR1, TIMP3, IL1R1, SFRP1, ADORA2A, THRA, ABCG1, KRAS, ROCK2, IGF1, ABCB1, BACE1, RELA, HPSE, IL1A, PPARA, GRN, CD33, ATP2A2, KLC1, IFITM3, SPHK1, JUN, SNRNP70, CSF1, HSPA5, AGER, PTGER2, CLU, KNG1, CDK1, NGFR, PRL, SLC11A2, PAK3, EGFR, CTSB, SORL1, ECE1, FCGR2B, NEDD9, PLD1, TLR4, DKK1, IGF1R, SERPINA3, IL33, APOE, EGR1, CDK5, SMPD3, MME, TOM1, CTCF, CRYAB, SST, CCR2, PTPRC, ARCN1, IL6, HTT, BDNF, ATXN1, SOD1, HRAS, ABCA1, CDKN1A, MMP9, IL1B, TP53, CEBPB, NGF, GGA3, USP8, MAPK3, MAPT, NTRK2, GSK3B, NFKB1, ALB, FN1, MAPK8IP1, SYVN1, MAPK8, PRKCB, GRK5, LGALS3BP, PRNP, HM13, NOS2, LGMN, MPO, BRAF, NR3C1, ALOX5, CTNNB1, ATP7A, RELN, TLR2, IFNG, APBA1, PRKCE, PPARG, ABL1, PAX3, MAPK8IP3, TTR, CST3, MYC, ATG5, ATF6, REL, SGPP1, ESR1, LEP, PTGER4, ADK, TNF, APOA1, CLOCK, CX3CR1, DNMT3B, BACE2, DHCR24, MAPK10, HNF4A, AGO2, SERPINA1, LCAT, ADAM10, GNRH1

Column: 11481_2021_10012_MOESM1_ESM.docx-3-Upstream_regulator
Caption: It is well-established that COVID-**1**  Supplementary file1 (DOCX 44 kb)
Genes (6): IL1B, STAT1, STAT2, IL6, TNF, IFNG

Column: 11481_2021_10012_MOESM1_ESM.docx-3-Intermediate
Caption: It is well-established that COVID-**1**  Supplementary file1 (DOCX 44 kb)
Genes (11): IFITM3, FMR1, CXCR1, SERPINA3, IL1R1, CX3CR1, C3, LGALS3BP, ADRB1, PPARG, NR3C1
